Source: Rummagene, which extracts columns of genes from supplementary tables. Genes are given as human symbols even where the study used another organism, and not in the table's order.

Genes (266): AATF ABCC10 ABT1 ACTG1 ACTR3 AIFM1 APC BDP1 BPTF BRCA1 CASP9 CCAR1 CCNA2 CCPG1 CDC5L CDKL2 CEBPZ CENPA CENPF CENPI CENPV CHD1 CHD3 CKAP4 CKS1B COL27A1 CTIF CWC25 DDB1 DDX18 DDX21 DDX24 DDX31 DDX39B DDX3X DDX41 DDX42 DDX50 DDX54 DDX55 DDX6 DHX15 DHX29 DHX34 DHX36 DHX37 DHX57 DHX58 DHX8 DHX9 DKC1 DNA2 DNAJA1 DNAJB7 DNAJC11 DNMT3A DZIP3 EEF2K EIF2A EIF3A EIF3B EIF5B ELP6 FAN1 FAU FILIP1 FLII FLNA FLNB FTSJ3 GATA6 GPC1 GTF2F1 GTF2H1 GTF3C1 GTF3C4 H1-3 H1-4 H1-5 H2AC12 H2AC18 H2AC20 H2AC6 H2AC7 H2AJ H2AZ2 H2BC1 H2BC12L H2BC13 H2BC14 H2BC17 H2BC5 H3C1 H3C15 H4C1 HECTD4 HECW1 HELZ HELZ2 HERC2 HES2 HFM1 HINFP HMGA1 HNRNPA2B1 HNRNPDL HNRNPF HNRNPH2 HNRNPK HNRNPL HNRNPM HNRNPR HSPA12A HSPA1A HSPA5 HSPA8 HSPA9 HSPD1 HUWE1 IMP3 INCENP JADE1 KDM2A KDM5C KDM8 KGD4 KIF14 KPNA2 KPNA3 KPNA7 KPNB1 LAMA5 LIG4 LMNA LMNB1 LMNB2 LTN1 MACROH2A1 MAP1B MCM5 MKI67 MOV10 MPHOSPH10 MSH5 MTERF1 MYH14 MYH2 MYH7B MYH9 NOP56 NPM1 NR1D1 NSD1 NUP107 NUP133 NUP153 NUP155 NUP160 NUP205 NUP210 NUP214 NUP35 NUP42 NUP43 NUP85 NUP88 NUP93 NUP98 NXF1 PALB2 PARP1 PARP14 PARP16 PDCD4 PDZRN3 PHF2 PLEC POLQ POLR1A PPP2R5A PRKCZ PRPF4 PSMD11 PTBP1 RAD50 RANBP2 RBBP6 RBM10 RBM19 RECQL4 RFC1 RFC2 RFC5 RIF1 RIOX2 RNF168 RNF2 RNF213 RPAP3 RPL14 RPL31 RPL38 RPS11 RPS12 RPS13 RPS14 RPS16 RPS18 RPS21 RPS24 RPS25 RRN3 RRP12 RRP7A RUVBL1 SCRT2 SENP1 SENP3 SETD2 SETX SF3A3 SF3B1 SFPQ SIAH2 SKIC2 SMARCA1 SMARCA2 SMARCA4 SMARCC2 SMC1A SNAPC5 SNRNP40 SNRPE SNRPF SON SP2 SPTAN1 SRRM2 SYNM TBX4 TCEA1 TCERG1 TIAM1 TMPO TOP1MT TOP2A TOR1AIP1 TP53BP1 TPR TRIP12 TRMT11 TRRAP TSR1 TUBA8 TUBB TUBB4B TUBB6 TUBD1 USP39 UTP14A UTP14C VCL VCPIP1 XPO5 YTHDC2 ZBTB33
Column: pnas.2015654118.sd02.xlsx-Sheet1-Dataset_S2_List_of_all_identified_peptides_in_SLFN11_mass_spectrometry_analysis

Paper: PMC8017720
